Gene lists read by software from the paper's tables and supplementary files (Rummagene). Names were converted to human gene symbols, whatever the organism studied; row order is not kept.

Genes (10): IL6, NEDD4L, ATF4, HRH1, HDAC2, MAT2A, IRF9, JAK2, AKT1, PTPN6
Column: jir-18-4251.nxml-Table_1-Upstream_Molecule

Paper: PMC11938932
